Paper: PMC8812323
Source: Rummagene, which extracts columns of genes from supplementary tables. Genes are given as human symbols even where the study used another organism, and not in the table's order.

Column: ijn-17-477.nxml--Primer
Caption: TX, USA. The primer sequences (forward and reverse) used for qRT-PCR are listed in **Table 1**  Primer Sequences Used for qRT-PCR Analysis in This StudyIL-6TNF-αIL-1βiNOSIL-10Arg-1IL-4IL-13IFN-γIL-2GAPDH
Genes (6): GAPDH IL10 IL13 IL2 IL4 IL6
